Paper: PMC4426992
Source: Rummagene, which extracts columns of genes from supplementary tables. Genes are given as human symbols even where the study used another organism, and not in the table's order.

Column: v1.xml-Table_2-Cytosolic_PRRs
Genes (13): NLRC5, NLRP1, AIM2, NLRX1, IFI16, CIITA, PYHIN1, NLRP2, NLRP3, NLRC3, NOD2, MNDA, NOD1
